Paper: PMC8235664
Source: Rummagene, which extracts columns of genes from supplementary tables. Genes are given as human symbols even where the study used another organism, and not in the table's order.

Column: cancers-13-03079.nxml--UPS_Target
Caption: of success seen in vitro, in cells, in animal models, and in clinical trials (**Table 2**)  Small-molecule inhibitors of the E3 ubiquitin ligasesMDM2MDMX/MDM2MDMXFBW7Met30SKP2β-TrCP1RNF4IAPsXIAPTRAF6TRAF6 (via FBXO3 inhibition)SMURF1HUWE1E6APHECT, non-specificLUBAC
Genes (9): FBXW7, HUWE1, MDM2, MDM4, RNF4, SKP2, SMURF1, TRAF6, XIAP
